Gene lists read by software from the paper's tables and supplementary files (Rummagene). Names were converted to human gene symbols, whatever the organism studied; row order is not kept.

Genes (12): CPN1, MASP2, VTN, CD46, CD59, CFI, CR1, MASP1, SERPING1, CLU, CD55, CFH
Column: v1.xml-Table_1-Gene

Paper: PMC5816344
